Source: Rummagene, which extracts columns of genes from supplementary tables. Genes are given as human symbols even where the study used another organism, and not in the table's order.

Genes (20): RAD51B, BRCA2, CHEK2, COL11A1, BRCA1, ERN1, BRIP1, ADAMTS7, BARD1, GABRA6, FAT3, ESRRA, NF1, RB1, CCNE1, CSMD3, TP53, RAD51C, CDK12, PTEN
Column: MOL2-14-2142-s002.xlsx-Table_S2-Unnamed_1
Caption: was isolated by microdissection (see below for details) of metastases from matched patients (Table **S1**)  Table S1. Patients and tumor samples for targeted sequencing. Table S2. Genes analyzed for genetic alterations by targeted sequencing. Table S3. Genetic alterations identified in patient samples. Table S4. Genes upregulated in adherent ascites‐derived OCMI cells versus spheroids from ascites (FC > 10). Table S5. Genes downregulated in adherent ascites‐derived OCMI cells versus spheroids from ascites (FC > 50). Table S6. Panther gene list of ECM‐associated genes upregulated in adherent OCMI cells. Table S7. Genes highly expressed in mesothelial cells (TPM>250) versus adherent OCMI cells (FC ≥ 5)  Click here for additional data file

Genes (10): BRCA2, RAD51C, BRCA1, RAD51D, CSMD3, ERN1, TP53, NF1, FAT3, ADAMTS7
Column: MOL2-14-2142-s002.xlsx-Table_S3-Mutation

Genes (268): SFTPD, COL4A6, HEG1, SMIM3, ABCA8, PMP22, RORB, RECK, CCN4, BMP4, GPC6, BMP2, GLIPR1, UCHL1, GAS1, TMEM200B, IRAK3, PPARG, AKR1B1, LAMA2, NNMT, JAM3, EMP3, ADAM12, PID1, ZEB2, COL1A1, PLPP4, IGFBP4, SERPINB2, CNTNAP1, SVEP1, MT2A, CXCL6, RAB7B, FLI1, ZEB1, COL1A2, TNFRSF10D, DIO2, MMP19, LAMB1, SNAP25, COL3A1, CDH11, HHIPL1, SHC3, COL14A1, PTX3, LPAR1, DKK3, PLIN2, PDLIM3, ADAMTS7, KDR, RARRES2, SERPINB10, SLC16A4, EDIL3, EPDR1, CPA4, PAPSS2, GYPC, CCND2, TMT1A, TMEM98, LURAP1L, SRPX2, HTRA1, C1QTNF1, CALB2, GASK1B, MRGPRF, CCDC80, LOX, NID2, ABCA6, ADAMTS12, DCN, LHFPL6, OLFML3, HSPB8, SLC4A4, FBLN2, SAA4, CCDC69, COL5A2, STX11, COL5A1, IFFO1, TYRP1, RAMP1, ID3, INKA2, CCBE1, MMP14, SPOCK1, PIEZO2, FGF2, ST3GAL5, ADAMTS6, DIRAS3, C1S, DPP4, MXRA8, LGALS1, MT1X, ISM2, ITGA5, NAALADL1, PTGS2, GJA1, SAA2, AOX1, LUM, FAH, NALCN, BDNF, ALDH1A1, HLX, CSGALNACT1, PTGES, MARCHF3, EFEMP1, TMEM37, WNT2B, LOXL2, OSR1, COL6A3, CA9, PODN, CA12, NUDT18, CEMIP, SLC12A8, GRK5, SLC7A7, PLPP1, CAVIN1, RGS4, DSE, CNN1, KIAA1549L, NR2F1, SAA1, FSTL1, CD99, TSPAN5, WNT4, IGFBP5, COPZ2, PTGIS, GSTM3, FGF7, ADGRD1, SULF2, ATOH8, PROCR, FBLN5, MME, FAM167A, SLC39A8, JCHAIN, THBS2, ITLN1, TMEM151A, ALDH1A3, CXCL5, SAA2-SAA4, GSDME, SCG2, CLDN11, SHC2, FNDC4, BAMBI, PDGFD, SCN1B, ABLIM3, GHR, MAOA, LAMA4, ARSI, PDGFRB, DDR2, HMOX1, ADM, SERPINE1, DLC1, FN1, FLRT3, VEGFC, MEIS3, FMOD, TNFRSF9, MARCKS, FSTL3, HOXA10, FILIP1L, ACTA2, MAPK12, MLLT11, MMP23B, SLC22A3, LXN, VGLL3, ID2, SERPINE2, LRRN4, TIMP1, MT1A, GNG11, SPON2, PKDCC, FBN1, DAB2, MEDAG, SELENOM, IL33R, ADAMTS2, POSTN, CRISPLD2, EMILIN1, ULBP2, MMP2, PPP4R4, IL6, RAC2, TGFBI, MT1M, NDRG4, MOXD1, GPR176, ANXA8L1, SPARC, C1R, PDGFRA, PDPN, CPNE7, FAP, ATP8B4, MFAP4, CENPV, VCAN, ANTXR2, CXCL1, PALM2AKAP2, PAPPA, CLMP, ANXA8, STRIP2, RFLNA, CDKN1A, DKK1, NDN, ADORA2B, PARM1, RAB3B, IFI27L2, ITGA1, ALDH1A2, COL8A1, CXCL12, FLRT2, TMEM45A, DPYSL2, CADM3, ANGPTL2, CD44
Column: MOL2-14-2142-s002.xlsx-Table_S4-Gene

Genes (454): SPAG5, SH3YL1, ARHGAP26, CEP72, CEP83, CP, POLQ, BLM, TMEM184A, KIF20A, MPZL2, ST14, C1QTNF3, WNK3, TIGD7, ITGB7, H1-3, ZNF662, NDC80, RFC3, DDIAS, LRRC75A, IGSF1, ATAD5, PIK3CB, ZFP62, BRCA2, SHROOM3, CDH6, TPD52, NR6A1, SORBS1, BHLHE41, KIAA1217, GLB1L2, ZNF727, KIF4A, KIF5C, SLAIN1, TTC9, DNMT3B, PCP2, PODXL, ANK3, ZNF860, GRHL3, SACK1D, PRR5-ARHGAP8, BRCA1, EXO1, KLK8, ZBTB46, HOOK2, CKAP2L, HID1, FAAH, MYEF2, LGALS9, ZNF135, BCL9, PELI2, AUTS2, SFN, PRKCQ, TMEM139, RGL3, MARVELD2, ZNF440, PPL, LMNB1, KIAA1958, PAX8, ZNF492, MAL2, ESR1, EPHA1, CLSPN, TTC39A, TRIM17, HSP90AA1, TC2N, ACVR2B, CPT1B, ADAM22, GPR37L1, DSCC1, SPOCK2, KIAA1671, GPD2, CPAP, KIF11, ZBTB10, KAZN, H2BC9, NCAPG2, ITGB4, RAD51AP1, NBEAL2, SACK1F, CBLC, ATF3, DEPDC1B, STIL, WWP1, SHCBP1, FBXL16, RMI1, PCDH1, SMC4, TTK, PLK1, CATSPERG, GRAMD2A, AMY2B, ZNF620, CWF19L2, GPR160, OTUD7A, CAMSAP3, HMMR, CLDN4, DSC2, CENPF, BTBD8, PREX1, SRGAP3, ATP8B1, ACBD7, GRHL1, TMPRSS3, BICDL2, ICA1, CHD7, FIGNL1, NEK2, PRC1, LLGL2, ALMS1, TRPM2, ZDHHC11B, STYK1, KIF4B, PFKFB2, DEPDC1, OR2A4, ZNF257, C12orf56, ELF3, TMC4, TRIM45, ZNF443, ADORA1, RHPN1, TACC2, CORO2A, PDIK1L, CIP2A, TCEA3, TPX2, TMEM265, FAAH2, E2F2, E2F8, ACE, IRF6, FZD3, PDE9A, AMOT, CATSPER2, IKZF2, NUF2, NR4A1, PTP4A3, RGMA, DNAJA4, NPIPB9, NEURL1B, EPCAM, ADGRG1, ALS2CL, CCDC191, KIF23, MPP7, CHMP4C, KNL1, CLDN7, PLEKHG1, SASS6, FAM47E, MBOAT1, CEP55, ZBED2, KNTC1, ARHGAP4, FANCI, CARD9, MYH14, SLC29A2, CELSR2, ANKRD36B, ADAMTS17, PELI1, EPPK1, PAIP2B, ATAD2, MERTK, ARFGEF3, IL6R, OCLN, ANKRD6, GPRIN2, ZMAT1, TRIP13, TRPV6, PPP1R9A, CCDC88C, RNF150, NCAPG, NECTIN4, CDC7, MANEAL, ST6GAL1, PRR15L, TIAM1, CDK1, NUP210, SYNE2, SOX5, CENPI, CNKSR1, KRTCAP3, NPIPB6, SAMD12, PLK4, ARHGAP39, SHANK2, PATJ, HSH2D, ZNF714, AQP3, SLC34A2, NUSAP1, AIF1L, GPSM2, STRBP, PTPRU, ARL4C, PKP3, TJP3, KLK10, DSP, CPEB3, KCNK5, MAP2K6, MYO15B, ZNF724, ZNF367, MGAT4A, PABPC1L, EZH2, ANKRD31, ZSCAN16, CDC42BPG, MDH1B, KDF1, CDH1, RNPC3, SLC45A4, KCNK15, TOP2A, TMPRSS5, GALNT14, JAG2, SORL1, ZNF98, POU5F1, WDR93, RNF182, ZNF799, ZNF100, C6orf163, CENPA, RBP1, ARHGAP11B, PLEKHG6, ZDHHC23, ECT2, CELSR1, RASSF9, TBC1D8, FBXO16, ELMO3, ZNF736, HENMT1, CCDC17, TESMIN, RRM2, ZNF630, ANKRD36, CASZ1, KLF5, RAPGEF5, IRF8, SLC52A3, LONRF2, BIK, BUB1, IQGAP3, PARD6B, CCDC15, PARP14, ESCO2, FTCDNL1, RPS6KA5, ABHD11, SNTB1, MYO5C, AFDN, BMPR1B, LAMA5, CENPE, MUC16, TMEM45B, MYBL1, TMC6, ZNF774, ANKRD65, ZNF726, PER3, MKI67, ZNF454, MROH7, VAV1, TFAP2C, RAD54B, USP1, RDM1, ZNF572, KIFC1, MCM8, CCSER1, LRBA, GOLGA6L10, NR4A2, NOL4L, ARHGEF16, ACSS3, NPIPB8, EME1, EVPLL, EPB41L4A, CCNB2, NFATC2, SUSD4, ANKS1B, MISP, TMEM125, ARHGAP11A, ABCA3, ZNF675, CRACDL, ERBB3, SOX17, KIAA0040, CENPU, ERCC6L, TRIM47, NSUN7, HOMER2, SPON1, RSKR, FOS, PRSS8, RALGPS1, KIF15, TAS2R43, TARBP1, KIF14, SGO1, MTBP, CGN, RANBP17, OR2A7, MSH2, RAI2, FMNL2, COBL, C18orf54, MROH6, FANCD2, ZNF556, ARHGAP27, GPR27, LRRC8B, SH2D3A, CDH3, ZNF737, ARHGAP8, ZNF165, PLEKHA7, THNSL1, ADRA2C, ZNF695, CHDH, SPTBN2, LRRCC1, THEMIS2, CIT, UACA, MAP7, SPC25, NR1D2, MCM6, BUB1B, WDR91, ENPP4, PRXL2A, TMEM63C, MTMR8, GAS2L3, CRACR2B, XRCC2, UCP3, NCALD, PLS1, HELLS, NCAPH, ZNF681, TCF7, EML1, TTC22, FRMD4B, CEP152, VWA1, HOOK1, EVPL, ABLIM1, EPN3, LAMP3, ARHGAP29, SYT17, TPPP, ZDHHC11, SLC4A8, SPINT2, SMIM22, SCNN1A, EPS8L1, ESRP2, ACOT11, DLGAP5, CIITA, AURKA, FHDC1
Column: MOL2-14-2142-s002.xlsx-Table_S5-Gene

Genes (52): COL5A1, SPARC, CSGALNACT1, COL5A2, LAMB1, JAM3, SULF2, COL1A2, PTX3, LOXL2, CRISPLD2, PDGFRA, CD44, TGFBI, EMILIN1, ADAMTS2, FBN1, ADAM12, POSTN, VCAN, LAMA4, COL8A1, LUM, MMP19, MFAP4, MMP2, COL3A1, TIMP1, ITGA5, FLRT2, COL6A3, COL1A1, FBLN2, FN1, COL14A1, FBLN5, KDR, CCDC80, MME, DCN, ITGA1, HTRA1, LOX, DDR2, MMP14, COL4A6, FMOD, RECK, FGF2, NID2, LAMA2, SERPINE1
Column: MOL2-14-2142-s002.xlsx-Table_S6-Gene

Genes (113): DPYSL3, LRP10, BEST1, ACTN4, MYRF, CD46, DSTN, CALD1, SULT1E1, HSPG2, DDX5, CRIM1, LAMA4, TIMP2, MYH9, NDRG4, ANTXR1, COL6A2, TLN1, DCN, AHNAK, MT-CYB, TGOLN2, ACTR2, PRG4, RTN4, MT-ND1, NOTCH2, PLIN2, UBA1, SCD, VCL, SLC38A2, CLIC4, GPRC5A, SPTAN1, CCDC80, SOD2, IGF2R, MICAL2, MT-ND6, FKBP5, EPAS1, HSP90AA1, C3, HNRNPA2B1, ACTN1, MACF1, COL4A1, PTPRF, CANX, FN1, POSTN, FLNC, ITM2B, EIF4G2, COL5A1, TPM1, TFRC, DYNC1H1, KDR, PLEC, LAMB1, UBE2H, ASPH, ITGB1, MAP4K4, TXNRD1, COL4A2, MYO1C, COL6A1, LAMC1, HUWE1, YWHAZ, CSDE1, SERINC1, COL1A1, PDE4DIP, WSB1, ITGAV, PLOD2, MT-ND2, DCBLD2, SEMA3C, PXDN, ADAM9, MT-ND5, AHCYL1, CLSTN1, MAP4, CLTC, MT-ND4, APP, FBN1, IQGAP1, AOX1, GLS, HEG1, TM4SF1, DAB2, EHD2, PLXNB2, AGRN, LRP1, FLNA, ATP2B4, CFH, GNAS, PCSK7, MYLK, SRRM2, CHD3, PPP1CB
Column: MOL2-14-2142-s002.xlsx-Table_S7-Gene

Paper: PMC7463315
